Paper: PMC7078305
Source: Rummagene, which extracts columns of genes from supplementary tables. Genes are given as human symbols even where the study used another organism, and not in the table's order.

Column: 41398_2020_772_MOESM2_ESM.xlsx-Table_S1-Supplementary_Table_S1_Probes_included_in_the_TruSeq_Targeted_RNA_custom_oligonucleotide_pool
Caption: Targeted RNA Expression kit and TruSeq® Targeted RNA custom oligonucleotide pool (Illumina) (Supplementary Table **S1**)  Suplementary Tables
Genes (87): KPNA4 HSPB1 CCDC93 TOP2B JUN ZNF518B WDCP USP38 IARS2 C2CD5 SERTAD2 FAR1 DECR1 PPIB IL1B HSPBP1 OSBP2 SIN3A YJEFN3 DNAJB1 DCAF6 ERCC1 UBE3C TRAPPC11 BCL2 BCOR PRRC1 UBE3A COX5B PHF3 STK26 CCM2 PGAM1 PELI3 CCDC25 DENND11 UROS DYRK1A NCK2 FAM168B GATD1 CRLF3 KRABD4 SCN1B CRKL SMARCC1 ZC3HAV1 VAMP5 SEC62 RPRD2 HMBS SCAF4 LMF2 DUSP3 GFM1 GCHFR TYMP NR3C1 TSC22D4 S100A10 ZBP1 CTSZ PER2 MRPL28 SECISBP2L TAGLN2 SMAD4 PPP4R3A UBASH3B TRAP1 TNFRSF1A PEX16 PSMB8 PPP4R3B ELP5 ACSL3 REX1BD FAM117B FYTTD1 FPGS PCM1 NDUFA2 HNRNPA0 TNF CDK6 DOCK11 CCDC12

Column: 41398_2020_772_MOESM2_ESM.xlsx-Table_S2-Unnamed_1
Caption: Targeted RNA Expression kit and TruSeq® Targeted RNA custom oligonucleotide pool (Illumina) (Supplementary Table **S1**)  Suplementary Tables
Genes (79): HSPA4 GPAA1 CRLF3 PLCL2 DYRK1A SEC62 IARS2 USP38 ADNP CDK6 CUL4A TYMP FAM168B UBASH3B PGAM1 STK26 PHF3 BCOR VPS35 DENND11 SIN3A C2CD5 TSC22D4 CCM2 FYTTD1 RPRD2 ZNF518B HSPH1 SMAD4 DOCK11 TCP1 ARF5 GCHFR SCAF4 PPP4R3A LMF2 S100A6 MARCHF6 PGAM4 BCL2 SERTAD2 AFF4 ZNF721 ZBTB22 BRMS1 ETS1 FAM117B TAF10 ZBP1 DENR ZNF146 TOP2B PEX16 PLEKHA2 PTPN11 NACA CCDC93 KPNA4 ASB8 CDV3 UBE3C ACSL3 HNRNPA0 CRKL COX5B DCAF6 TBC1D9 ARPC4 PCM1 SMARCC1 GFM1 NCK2 PPP4R3B VAMP5 PSMB8 SECISBP2L UPF2 UBE3A PRRC1

Column: 41398_2020_772_MOESM2_ESM.xlsx-Table_S3-Unnamed_1
Caption: Targeted RNA Expression kit and TruSeq® Targeted RNA custom oligonucleotide pool (Illumina) (Supplementary Table **S1**)  Suplementary Tables
Genes (24): NDUFA2 TBCA RPS27A CCDC12 CETN2 FAR1 CHMP4A MRPL51 LDHB NDUFS5 UFC1 NDUFA1 NACA PDHB RPS12 UQCRH NSA2 FRG1 PPIH RPS25 COX17 RPL36AL NEDD8 CTSZ

Column: 41398_2020_772_MOESM2_ESM.xlsx-Table_S4-Unnamed_1
Caption: Targeted RNA Expression kit and TruSeq® Targeted RNA custom oligonucleotide pool (Illumina) (Supplementary Table **S1**)  Suplementary Tables
Genes (139): TNFAIP3 PSME2 ST6GAL1 ANAPC11 FH MSH6 MITD1 MRPS31 PAICS POMP DECR1 F8A1 HSPD1 BRMS1 FRG1 RNF20 ETS1 HDHD2 VPS35 MRPL51 PABPC1 UPF2 DDX17 DUSP5 NEDD8 ZNF324 PLEKHA2 MED20 PARP1 CHMP4A TCIRG1 IFIH1 SH3BP5L SAMD9L MARCHF6 CNTRL SMARCA2 NCOA3 LDHB WRNIP1 SP140 HSPH1 AFF4 HNRNPM MPHOSPH10 MATK PAG1 DNAJA1 PEDS1-UBE2V1 CLINT1 EPSTI1 CUL4A HNRNPR AFTPH FBXW7 PSMA5 SDHD NCBP2 GART HSP90B1 HSPA8 GPR108 NDUFA8 AARS1 HDAC2 DNAJC9 BRD7 HBE1 NUCLEOLIN LPIN1 NACA CETN2 IK PLP2 PHACTR4 ALKBH7 ERCC5 PAM16 CIRSR CXCR3 KLHL6 ARF5 KHDC4 TAF10 NUP160 MRPL18 RNF145 PPIH CCP110 TRAPPC5 MFAP1 FBXW11 PDIA6 PTPN11 HNRNPH3 ADNP SRBD1 MGAT2 CFP RSRC2 IGFBP1 BOLA3 ACADM CCDC50 CEBPA MCM6 PSIP1 TMEM120A PDHB NGLY1 MED6 POLD4 COPB2 CNOT4 CDV3 EIF3A TCP1 TSLIG3A LARS1 ACBD3 HNRNPA2B1 RCC2 RBM4B CHCHD5 NUP214 GNL2 PNN RBBP7 GLOD4 ZNF146 NOL11 NFX1 GTPBP4 DDX21 RENBP PNISR RPL36AL SCFD1 DAP3

Column: 41398_2020_772_MOESM2_ESM.xlsx-Table_S5-Unnamed_1
Caption: Targeted RNA Expression kit and TruSeq® Targeted RNA custom oligonucleotide pool (Illumina) (Supplementary Table **S1**)  Suplementary Tables
Genes (193): TRIP12 UTP6 HDHD2 DENR CCDC50 ARPC4 CCDC90B DDX1 OAZ2 DYNC1I2 RDH14 PSTPIP1 PPP1R21 NDUFS5 SMC3 IK BOLA3 TMA7 RPL5 ZNF524 CLEC2D HSPA9 TPI1 ZBTB22 TBC1D9 TAF10 AGTRAP VPS35 NDUFA1 ZNF146 CDV3 EEF1B2 UVSSA SNX5 MRPL51 DCAF15 ZNF830 CCDC59 DDX21 LTV1 LDHB NFKBIA AFF4 NUCLEOLIN EBAG9 PNRC2 TST SETDB2 ACTL6A RHBDD2 COMMD4 RAB40C CLPTM1 RPS24 CNTRL CUEDC1 ZNF622 MAD2L2 MRPS31 DCK EIF3M APBB3 HSPD1 STX10 GGPS1 GPX4 NPRL2 HBQ1 SNTB2 CEBPZ PLCL2 UFC1 WRAP73 NUP133 HSP90B1 HDAC2 LDHA HSPA8 HSP90AA1 SRSF5 PSMD12 CNIH1 SIRT1 UQCRHL NPEPL1 TAX1BP3 PPA1 MRFAP1L1 ATP5PF SRP54 SNX2 COX17 CCDC117 DCTN3 NSMCE1 FUBP3 DNAJC9 EIF4A2 PTK2 SRSF7 CWC15 MRPL45 IWS1 PPHLN1 SOD1 MYPOP DNAJC8 USP42 SMARCD2 IGFBP1 DNAJA1 KMT5B GPX1 HSPH1 NCLN RPS27A NACA IFITM2 CCT8 TRAK1 LSM10 NUP160 GRPEL1 SEC11A FAM89B UQCRH METAP2 U2AF1 CASP4 ZCCHC9 NSA2 PDHB PDCD6IP SEC61G DHX15 TBCA ZNF721 ASS1 ACADM RAB37 S100A4 GNL2 ATP6V1D UBC RBM12 TMEM156 DHX29 S100A9 GLOD4 GIMAP7 UPF2 CCNB1IP1 RPS25 PNKP LSM5 HBE1 ASB8 CHIC2 POMP NFX1 ABLIM1 PHYKPL PHKB CETN2 SCAND1 MPHOSPH10 MTDH SMC4 SSB PPIH RPL6 HNRNPR CDC26 FRG1 CYB561D2 FTL NOP58 ZFAND2B RPL36AL HNRNPA2B1 FXR1 WASHC3 DNAJC10 NOL8 SSBP1 HSPA4 RPS4X CHMP4A RSRC2 TRA2B LARS1 GPAA1 PPP2R3C

Column: 41398_2020_772_MOESM2_ESM.xlsx-Table_S6-Supplementary_Table_S6_Correlation_between_age_and_expression_levels_of_differentially_expressed_transcripts_exclusive_of_L-H_and_H-L_groups
Caption: Targeted RNA Expression kit and TruSeq® Targeted RNA custom oligonucleotide pool (Illumina) (Supplementary Table **S1**)  Suplementary Tables
Genes (12): GCHFR BCOR DENND11 SERTAD2 HNRNPA0 PEX16 PPP4R3A CDK6 ETS1 TOP2B PCM1 ZNF518B

Column: 41398_2020_772_MOESM2_ESM.xlsx-Table_S7-Unnamed_1; 41398_2020_772_MOESM2_ESM.xlsx-Table_S7-Unnamed_3
Caption: Targeted RNA Expression kit and TruSeq® Targeted RNA custom oligonucleotide pool (Illumina) (Supplementary Table **S1**)  Suplementary Tables
Genes (79): TMEM39B TBCA TUBA4A PGGHG COQ8A NOC4L DGKA ZNF783 PFDN5 PLIN2 PSMB6 NFKB1 RPL36AL YTHDF1 SLC25A20 ARPC3 UBE2G1 NCOA3 PSMA6 NDUFA1 PPP2R5C YTHDC1 TIAL1 NUDT3 DCAF12 DHRS1 TGIF2 COMMD1 CNIH1 SMOX POLE4 CRIPT EXOSC1 ZNF266 ACAA2 RHOQ NCOA6 SEC11A HPRT1 NDUFA11 BOLA2 MARF1 MRPL51 POLR2F MRPL33 ATP5PO MTMR10 COA3 COX4I1 PRKD2 POLR2C NSMCE1 CWF19L1 CLTA CPVL PABPC1 COX5B CRLF3 KHDC4 HAVCR2 ZNF622 CCDC12 WNK1 DYNC1I2 KRT1 AIF1 ADD1 SIN3A ZC3H4 IGBP1 MS4A7 LYRM1 RPA3 LAMTOR2 DOCK8 SELENBP1 ATP6V1E1 FBP1 TRAPPC4

Column: 41398_2020_772_MOESM2_ESM.xlsx-Table_S7-Unnamed_8
Caption: Targeted RNA Expression kit and TruSeq® Targeted RNA custom oligonucleotide pool (Illumina) (Supplementary Table **S1**)  Suplementary Tables
Genes (85): NCOA6 CRIPT POLR2F DOCK8 PSMB6 LYRM1 PSMA6 SELENBP1 SIN3A WNK1 ARMH3 LYSET PFDN5 TIAL1 IGBP1 BRK1 ATP5PO TRAPPC4 KRT1 MARF1 DCAF12 CRLF3 NUDT3 CLTA DYNC1I2 YTHDC1 NFKB1 ACAA2 ZNF266 CCDC12 HAVCR2 PGGHG MRPL33 C1orf162 MS4A7 NOC4L TGIF2 POLE4 LAMTOR2 AIF1 ATP6V1E1 UBE2G1 MRPL51 PABPC1 ADD1 POLR2C SLIRP SMOX FBP1 ZNF622 SEC11A PRKD2 YTHDF1 NDUFA1 COX5B RTRAF RHOQ PPP2R5C DHRS1 ARPC3 CNIH1 COQ8A CWF19L1 NDUFA11 TUBA4A COA3 NSMCE1 EXOSC1 MTMR10 TBCA ZC3H4 RPA3 RPL36AL CPVL NCOA3 BOLA2 COX4I1 COMMD1 DGKA PLIN2 SLC25A20 ZNF783 TMEM39B KHDC4 HPRT1

Column: 41398_2020_772_MOESM2_ESM.xlsx-Table_S8-Unnamed_1; 41398_2020_772_MOESM2_ESM.xlsx-Table_S8-Unnamed_3
Caption: Targeted RNA Expression kit and TruSeq® Targeted RNA custom oligonucleotide pool (Illumina) (Supplementary Table **S1**)  Suplementary Tables
Genes (82): DPM2 LTB REC8 NSUN5 ZGPAT EWSR1 RNF34 PPM1G ENTREP3 GGA3 SUGP2 SULT1A3 VAMP1 PABPC1L WRAP73 SLC37A4 RRBP1 PLA2G4B INTS1 NOL12 ANKRD13D ZBTB22 HLA-DRB3 PLEKHB2 NCLN PPP6R2 GSDMB CDC34 TRPT1 WDR45 METTL17 CES2 IDH3B CYBRD1 MMGT1 SIRT1 VARS1 LRCH4 PPFIBP2 GSDMD RB1CC1 MED29 INTS11 CDK5RAP3 SMG5 HLA-F SLX1A CLK2 UVSSA TRABD SLC25A28 TRAF3IP2 ZDHHC8 STYXL1 SP110 ISG20L2 MCM7 CDC42 AP1G2 DHX40 SMN1 TTC32 CXCR3 WDR4 TMEM175 GPN2 TRIP12 APEX2 AIFM1 TNFRSF14 RPUSD3 NFKBIA ACSL3 SP140 PAIP2 TMED3 AUP1 TAF1C TMEM101 MYPOP IDH2 IFFO1

Column: 41398_2020_772_MOESM2_ESM.xlsx-Table_S8-Unnamed_8
Caption: Targeted RNA Expression kit and TruSeq® Targeted RNA custom oligonucleotide pool (Illumina) (Supplementary Table **S1**)  Suplementary Tables
Genes (84): MYPOP NFKBIA CDK5RAP3 WDR45 PLEKHB2 GSDMD DPM2 ZDHHC8 PPFIBP2 RNF34 DHX40 TRAF3IP2 PPP6R2 IDH2 CLK2 TRABD SP110 TMEM175 SMN1 IFFO1 STYXL1 ZBTB22 INTS11 AIFM1 ARB2A PABPC1L RPUSD3 INTS1 AP1G2 REC8 GPN2 APEX2 SLX1A CYBRD1 LTB TAF1C GSDMB IDH3B ISG20L2 NSUN5 ACSL3 MED29 PLA2G4B MMGT1 HLA-DRB3 TTC32 NCLN SUGP2 PAIP2 NOL12 METTL17 TMED3 TRPT1 EWSR1 CXCR3 SULT1A3 SHFL HLA-F CDC42 ENTREP3 PPM1G TMEM101 SP140 RRBP1 ZGPAT WRAP73 LRCH4 SLC25A28 SLC37A4 TNFRSF14 UVSSA TRIP12 SMG5 CES2 ANKRD13D WDR4 AUP1 SIRT1 GGA3 RB1CC1 CDC34 VARS1 VAMP1 MCM7

Column: 41398_2020_772_MOESM2_ESM.xlsx-Table_S9-Supplementary_Table_S9_Enriched_categories_for_genes_differentially_expressed_comparing_wave_0_and_wave_1_in_L-H_group
Caption: Targeted RNA Expression kit and TruSeq® Targeted RNA custom oligonucleotide pool (Illumina) (Supplementary Table **S1**)  Suplementary Tables
Genes (9): COX5B GPAA1 TYMP GCHFR PGAM1 LMF2 SIN3A PGAM4 PSMB8

Column: 41398_2020_Article_772.nxml--Gene
Caption: 0.621. Autoregressive analyses revealed that gene expression was only stable for the TBC1D9, PCNXL4, UBASH**3**  Significant cross-lagged panel models resultsTBC1D9PCNXL4RPRD2UBASH3BNCK2ETS1ACSL3RPS12
Genes (8): RPS12 ETS1 NCK2 RPRD2 UBASH3B PCNX4 TBC1D9 ACSL3
